Paper: PMC10863169
Source: Rummagene, which extracts columns of genes from supplementary tables. Genes are given as human symbols even where the study used another organism, and not in the table's order.

Column: 12964_2023_1441_MOESM1_ESM.docx-1-Gene_name
Genes (14): COX7B2, UQCRC2, TFB2M, ALDH1A3, TFAM, HSPD1, RPLP0, USP22, HSPA9, ABCB1, ATP5F1D, SDHA, ABCG2, SLC25A5
